Paper: PMC6216058
Gene lists read by software from the paper's tables and supplementary files (Rummagene). Names were converted to human gene symbols, whatever the organism studied; row order is not kept.

Column: ijmsv15p1443.nxml--Targets_of_miR-17-92
Caption: More than 30 targets of miR-**1**  Validated targets of miR-17-92 cluster in lung cancerBimPTENE2F1,E2F3BECN1TGFβR2ATG7EZH1CDKN1ARAD21RB1BCL-2p53KCa1.1IRF2PP2ATNF-αIGF-2RC/EBP-α,GATA6GSK-3βFASFPNEGR2RAB14RECK
Genes (15): RAB14, KCNMA1, CDKN1A, RB1, RAD21, PTEN, EZH1, FAS, BECN1, SLC40A1, ATG7, RECK, PTPA, EGR2, IRF2
